Source: Rummagene, which extracts columns of genes from supplementary tables. Genes are given as human symbols even where the study used another organism, and not in the table's order.

Genes (11): VEGFC GAPDH TLR4 CCL21 TLR9 TLR2 TLR7 TLR5 TLR8 TLR3 FLT4
Column: fimmu-10-00557.nxml--Gene
Caption: Of the 14-known murine TLRs only 7 were detectable within the murine mesentery samples (**Table 3**)  TLR4 mRNA expression changes in murine mesentery during DSS treatmentTLR2TLR3TLR4TLR5TLR7TLR8TLR9

Genes (7): TLR3 TLR5 TLR7 TLR2 TLR4 TLR8 TLR9
Column: fimmu-10-00557.nxml--Unnamed_0
Caption: Of the 14-known murine TLRs only 7 were detectable within the murine mesentery samples (**Table 3**)  TLR4 mRNA expression changes in murine mesentery during DSS treatmentTLR2TLR3TLR4TLR5TLR7TLR8TLR9

Paper: PMC6443629
